Paper: PMC12294037
Source: Rummagene, which extracts columns of genes from supplementary tables. Genes are given as human symbols even where the study used another organism, and not in the table's order.

Column: cancers-17-02342.nxml-Table_1-Gene
Genes (7): IL4, IL6, AURKA, IL10, CDK1, PLK1, CCNB1
